Paper: PMC9277831
Source: Rummagene, which extracts columns of genes from supplementary tables. Genes are given as human symbols even where the study used another organism, and not in the table's order.

Column: 40104_2022_733_MOESM1_ESM.doc-0-Gene
Caption: The lipid metabolism-related genes investigated in this study were ACC, SCD, HSL, LPL, CPT**1**  Additional file 1: Table S1. Primer sequences and amplicon information
Genes (21): ACTB ALKBH5 CPT1B FABP4 FADS1 FASN FGF21 FTO GAPDH LIPE LPL METTL14 METTL3 PNPLA2 RPS9 SCD SREBF1 WTAP YTHDF1 YTHDF2 YTHDF3
